Paper: PMC12712890 (part 1 of 2)
Source: Rummagene, which extracts columns of genes from supplementary tables. Genes are given as human symbols even where the study used another organism, and not in the table's order.

Column: EJI-55-e70096-s001.pdf-22-Flow_Cytometry
Genes (15): CD14, CD19, CD274, CD4, CD40LG, CD80, CD83, CD86, CD8A, CTLA4, ENTPD1, IL7R, NCAM1, PDCD1, TNFRSF9

Column: EJI-55-e70096-s003.xlsx-Supplemental_Table_S2-Supplemental_Table_S2_Differentially_expressed_genes_in_mTreg
Genes (2143): A2M, AACS, ABCA2, ABCA5, ABCA7, ABCB8, ABHD10, ABHD4, ABR, ABTB3, ACAA1, ACAA2, ACACA, ACAD10, ACAD9, ACAP3, ACAT2, ACLY, ACO1, ACOT8, ACOX1, ACP2, ACP5, ACSL1, ACSL4, ACSS2, ACTB, ACTG1, ACTL10, ACTMAP, ACTR1B, ADA2, ADAM15, ADAM19, ADAMTS6, ADGRG5, ADIPOR2, ADISSP, ADM, ADPRH, ADPRM, AEBP1, AEN, AFAP1, AFDN, AGMAT, AGO2, AGPAT1, AGPS, AGTPBP1, AHCY, AHCYL2, AHR, AIFM1, AIM2, AIMP2, AIRE, AJUBA, AK5, AKAP7, AKAP9, AKR1A1, AKR1B1, AKT3, ALAS1, ALDH18A1, ALDH1B1, ALG1, ALG3, ALKBH1, AMIGO1, AMIGO2, AMMECR1L, ANAPC16, ANAPC5, ANKLE1, ANKRD11, ANKRD12, ANKRD26, ANKRD31, ANKRD33B, ANKRD36B, ANKRD37, ANKRD49, ANKRD55, ANO10, ANO6, ANP32B, ANPEP, ANXA1, ANXA2, ANXA2R, ANXA4, ANXA5, ANXA6, ANXA7, AP1B1, AP1S1, AP2A2, AP2B1, APOBEC3F, APOBEC3G, APOOL, AQP3, ARAP2, ARAP3, ARF3, ARF5, ARG1, ARHGAP1, ARHGAP30, ARHGAP31, ARHGEF10, ARHGEF39, ARHGEF6, ARID4A, ARID4B, ARID5B, ARL10, ARL16, ARL4D, ARLN, ARMC5, ARMC6, ARMCX2, ARRB2, ARRDC2, ARRDC3, ASAH1, ASH1L, ASL, ASNSD1, ASTE1, ATF7IP, ATIC, ATOSA, ATOSB, ATP13A1, ATP1B3, ATP2B1, ATP2B4, ATP2C1, ATP5F1B, ATP5MC3, ATP5PB, ATP6V0A1, ATP6V0D1, ATP6V0E2, ATP6V1A, ATP6V1G1, ATRX, ATXN7, ATXN7L1, ATXN7L2, AURKB, AVPI1, AXL, AZIN1, B3GALNT1, B3GALT2, B3GALT9, B3GAT2, B4GALT4, BACH1, BACH2, BAG2, BAHD1, BANP, BAX, BAZ1A, BBS7, BBX, BCAS2, BCAT2, BCL11A, BCL2, BCL2L1, BCL2L11, BCL3, BCL6, BCOR, BDP1, BID, BIN2, BIRC2, BIRC3, BIRC5, BLMH, BLOC1S3, BLTP1, BLTP2, BLVRB, BMAL1, BMAL2, BMERB1, BMF, BMI1, BMP2K, BNIP3, BNIP3L, BOD1L1, BOLL, BRAF, BRD10, BRD7, BRF2, BRIX1, BRWD1, BTG3, BTLA, BTN2A2, BTN3A1, BTN3A2, BTN3A3, BUB1, BUB3, C10orf88, C11orf21, C11orf58, C12orf57, C15orf40, C19orf12, C1GALT1C1, C1RL, C1orf35, C1orf52, C21orf91, C2orf69, C3orf18, C9orf78, CACNB1, CACNB2, CACYBP, CAD, CAMKK2, CAP1, CAPG, CAPN1, CAPN15, CAPN2, CAPN7, CAPZB, CARD16, CASP7, CASR, CASTOR2, CAT, CBLB, CBY1, CCDC138, CCDC174, CCDC59, CCDC6, CCDC66, CCDC93, CCL20, CCNB2, CCND2, CCNE1, CCNG2, CCNH, CCNT2, CCPG1, CCR4, CCR9, CCT3, CCT5, CCT6A, CD109, CD151, CD200, CD226, CD28, CD33, CD40LG, CD52, CD59, CD63, CD79A, CD79B, CD80, CD82, CD86, CD8B, CDC20, CDC25B, CDC26, CDC37L1, CDC42EP3, CDC42SE2, CDC50B, CDCA5, CDCA7, CDHR3, CDK13, CDK17, CDK2, CDK2AP1, CDK5, CDK5R1, CDK5RAP2, CDK6, CDKN1B, CDKN2AIP, CDKN2B, CDR2, CEACAM1, CEACAM4, CEBPZ, CEMIP2, CENATAC, CENPC, CENPM, CENPV, CEP120, CEP135, CEP19, CEP290, CEP295, CEP350, CEP43, CEP85L, CEP95, CERS2, CERS5, CES4A, CFAP36, CFAP54, CFL1, CHD1, CHD2, CHD6, CHD7, CHD9, CHEK1, CHGB, CHI3L2, CHIC2, CHLSN, CHML, CHMP6, CHN1, CHORDC1, CHP1, CHRAC1, CHRNA6, CIAPIN1, CIB1, CIRBP, CIRSR, CISH, CKS2, CLCN3, CLDN1, CLDN5, CLEC11A, CLEC2B, CLEC2D, CLIC1, CLIP1, CLIP4, CLK1, CLK2, CLK4, CLNK, CLTC, CMKLR1, CMPK2, CMTM6, CMTR2, CNBP, CNDP2, CNN2, CNOT2, CNOT6L, CNTRL, CNTROB, COA7, COIL, COMMD4, COMMD6, COMT, COMTD1, COPG1, COPS2, COQ5, COQ9, CORO1A, CORO1B, CORO1C, CORO7, COX10, COX19, COX5A, COXFA4L2, CPD, CPM, CPNE2, CPNE7, CPPED1, CPSF3, CPSF6, CPT1A, CPT1C, CR2, CREBRF, CREBZF, CREG2, CREM, CRIP2, CRTAP, CRYBG1, CS, CSGALNACT2, CSNK1G1, CSRP1, CSTPP1, CTCF, CTDSPL2, CTNNAL1, CTNS, CTPS1, CTSA, CTSC, CTSH, CTSO, CUEDC2, CUL3, CWC15, CWC22, CWC25, CWF19L2, CX3CR1, CXCR1, CXCR4, CXCR5, CYB561D2, CYB5D2, CYFIP1, CYFIP2, CYP1A1, CYP1B1, CYP51A1, CYP7B1, CYSLTR1, CYSLTR2, CYTIP, DARS2, DBNL, DCAF11, DCAF15, DCAF16, DCAF8, DCBLD1, DCLRE1A, DCP1A, DCPS, DCTN2, DCTN5, DCTN6, DDB1, DDB2, DDIAS, DDIT3, DDX18, DDX24, DDX27, DDX39B, DDX41, DDX42, DDX55, DDX60, DECR2, DEF8, DELE1, DENND10, DENND3, DENND4A, DENND5A, DEPDC7, DERA, DESI1, DGAT2, DGUOK, DHCR24, DHCR7, DHDDS, DHRS1, DHRS3, DHRS4, DHRS4L2, DHTKD1, DHX16, DHX58, DHX9, DIXDC1, DKK3, DLG3, DLGAP4, DLGAP5, DMTF1, DNAI4, DNAJA4, DNAJB1, DNAJB12, DNAJB4, DNAJB6, DNAJC1, DNAJC10, DNAJC11, DNAJC18, DNAJC2, DNAJC27, DNASE1L1, DOCK2, DOK1, DPH6, DPP3, DPP4, DPP9, DPYD, DPYSL2, DRAM1, DRAP1, DUSP10, DUSP11, DUSP12, DUSP14, DUSP16, DUSP2, DUSP23, DUSP6, DYNLT3, DYRK1A, E2F2, E2F3, EBAG9, EBLN2, ECE1, ECPAS, EDA2R, EDAR, EDARADD, EDC3, EEF1AKMT3, EEF2K, EGR1, EGR2, EGR3, EHHADH, EID3, EIF1AD, EIF1AX, EIF2AK2, EIF2AK4, EIF3C, EIF4A2, EIF4EBP2, EIF5, ELAC2, ELF1, ELF2, ELK1, ELOVL1, ELOVL4, ELOVL6, ELP6, EML2, EML4, ENDOV, ENTPD6, EOGT, EPAS1, EPC1, EPC2, EPM2AIP1, EPOP, EPS8L1, EPSTI1, ERAL1, ERBIN, ERCC1, ERCC2, ERCC5, ERCC6L, ERCC8, ERG28, ERICH1, ERMN, ERRFI1, ERV3-1, ESCO1, ESCO2, ESD, ESYT1, ETFA, ETFB, ETFRF1, EVI2A, EVI5, EXO1, EXOC3, EXOSC8, EXOSC9, EXT2, EXTL2, F2R, F8, FAABTP, FAAH2, FADS1, FADS2, FAH, FAHD2B, FAIM, FAM120A, FAM131A, FAM133B, FAM162A, FAM171B, FAM184A, FAM24B, FAM8A1, FANCI, FASN, FBLN7, FBXL13, FBXL3, FBXL8, FBXO34, FBXW4, FBXW5, FBXW7, FBXW8, FCER1G, FCRL3, FDFT1, FDPS, FDXR, FEM1C, FERMT3, FGF9, FGFR1, FGL2, FH, FIG4, FKBP14, FKBP1A, FLII, FLNA, FLOT1, FLVCR2, FNBP1L, FNBP4, FNDC3A, FOSB, FOSL2, FOXN2, FOXO1, FOXO3, FPGS, FSAF1, FSD1L, FUCA1, FURIN, FUT7, FUT8, FYB1, FYN, FZD3, FZD6, G6PC3, G6PD, GABARAPL1, GADD45B, GALNS, GALNT5, GAMT, GANC, GBA1, GBP1, GBP3, GBP5, GCAT, GCC2, GCLM, GCN1, GCNT4, GCSAM, GDE1, GEM, GEMIN2, GET3, GFI1, GGH, GIMAP5, GIN1, GKAP1, GLB1, GLCCI1, GLMP, GLO1, GLRX3, GLUL, GM2A, GMPPA, GNA12, GNA13, GNAS, GNG10, GNG2, GNG8, GNPDA1, GOLGA4, GOLGA8B, GOLIM4, GOLT1B, GORASP1, GOT2, GPAT3, GPATCH2, GPBP1, GPC2, GPCPD1, GPD1L, GPNMB, GPR157, GPR160, GPR174, GPR18, GPR183, GPR63, GPR68, GPRASP1, GPSM3, GPX1, GRAMD4, GRAP2, GRIK1, GRK3, GRK4, GRK5, GRN, GRSF1, GSR, GSTA4, GSTM4, GSTP1, GTPBP10, GTPBP8, GTSF1L, GUCD1, GYG1, GYPC, GZMA, GZMK, H2BC12, H2BC5, H3-3B, H3C6, H4C11, HABP4, HACD1, HACD4, HACL2, HAPLN3, HAVCR1, HAVCR2, HBP1, HDAC1, HDAC2, HDAC3, HDAC6, HECA, HECTD3, HEG1, HELB, HELLS, HELQ, HERC1, HERC3, HERC5, HERC6, HEY1, HIF1A, HILPDA, HIVEP1, HJURP, HK1, HLA-DPB1, HLA-E, HLCS, HMBS, HMGB1, HMGB2, HMGB3, HMGCR, HMGCS1, HMGN2, HMGXB4, HMOX1, HMOX2, HNRNPC, HNRNPDL, HNRNPL, HOOK1, HOPX, HPCAL4, HRH2, HS2ST1, HSBP1L1, HSD17B10, HSD17B4, HSF2, HSP90AA1, HSP90AB1, HSPA1A, HSPA1B, HSPA5, HSPA6, HSPA8, HSPB1, HSPBP1, HSPD1, HSPE1, HSPH1, HTATSF1, HTT, HUWE1, HYAL3, HYLS1, HYPK, IARS1, IARS2, ICA1, ICAM1, ICAM3, ICMT, IDE, IDH1, IDS, IER2, IFI35, IFI44, IFI44L, IFIH1, IFIT1, IFIT2, IFIT3, IFIT5, IFT172, IFT57, IGFBP3, IGFBP4, IGSF3, IGSF8, IKBKE, IKZF3, IKZF5, IL13, IL17RB, IL18R1, IL20RB, IL27RA, IL2RA, IL32, IL4R, IL6ST, IL7R, IMMT, IMPACT, IMPDH1, INF2, ING1, INPP4B, INSIG1, INTS3, INTS6, INVS, IPCEF1, IPO13, IPO5, IQGAP1, IQGAP2, IRAG2, IRF4, IRF5, IRF8, IRS2, ISCU, ISG15, ISG20, ISM1, ISOC2, ITFG1, ITGA3, ITGAL, ITGAM, ITGB1BP1, ITM2A, ITPA, ITPRIPL1, ITSN2, IVNS1ABP, IZUMO4, JADE1, JADE2, JAK3, JAZF1, JCHAIN, JMJD1C, JMY, JOSD1, JOSD2, JPT1, KANSL1, KANSL2, KANTR, KAT2B, KAT6B, KBTBD2, KCNAB2, KCNJ9, KCNK6, KCNN4, KCTD20, KCTD7, KDELR3, KDM1B, KDM3A, KDM6A, KDM6B, KDM7A, KDSR, KEAP1, KHK, KIAA0040, KIAA1328, KIF11, KIF20A, KIF23, KIFAP3, KIN, KLHDC4, KLHL24, KLHL28, KLHL42, KLHL9, KMT2A, KMT2E, KPNA5, KPTN, KRABD4, KRIT1, KRT18, KRTCAP3, KTN1, L3MBTL3, LAMP3, LAP3, LAPTM4B, LASP1, LASP1NB, LDAH, LDHA, LDLR, LDOC1, LEKR1, LEPR, LEPROT, LETM2, LGALS1, LGALS3, LGALS3BP, LGALS9, LGALSL, LIG4, LINC02798, LIPA, LIPT1, LMO7, LMOD3, LONP1, LOXL3, LPCAT4, LPIN1, LPIN2, LPP, LRIG2, LRP8, LRPAP1, LRRC1, LRRC2, LRRC42, LRRC59, LRRC61, LRRC8B, LRRC8C, LRRC8D, LRRN3, LSS, LTBP4, LUC7L, LUC7L3, LY96, LYAR, LYPD3, LYPLA1, LYSMD1, LYSMD2, LYST, LYZ, LZTS2, MAEA, MAGED1, MAGED2, MAGOHB, MAN1C1, MAN2B1, MAN2B2, MANBA, MANEA, MANSC4, MAP3K1, MAP3K20, MAP3K8, MAP4, MAPKAPK3, MARK3, MAT2A, MBD4, MBTPS2, MCCC2, MCOLN1, MCOLN3, MCPH1, MDM4, ME2, MEAF6, MEAK7, MECP2, MED21, MED22, MED24, MED28, MED30, MED6, MED7, MEGF8, MELK, MEOX1, METRNL, METTL14, METTL18, METTL21A, MEX3B, MFGE8, MFSD1, MGAT5, MGP, MIA3, MICA, MICAL1, MICAL2, MICOS10, MID2, MIER1, MIF4GD, MIGA1, MINAR1, MINK1, MISO1, MKLN1, MLH3, MLLT10, MLLT11, MMP28, MMUT, MOB1B, MOB3C, MORC2, MORC3, MORN3, MPDU1, MPG, MPHOSPH10, MPHOSPH8, MPP7, MPRIP, MPST, MPV17, MPV17L2, MPZL3, MRC1, MRC2, MRNIP, MRPL1, MRPL15, MRPL3, MRPL33, MRPL44, MRPL45, MRPL48, MRPL50, MRPL55, MRPS18C, MRPS27, MRPS31, MRPS35, MRPS6, MS4A1, MS4A6A, MSC, MSL1, MSL2, MSMO1, MSRB1, MTAP, MTCH2, MTERF1, MTFP1, MTHFD1, MTHFSD, MTMR1, MTMR14, MTMR2, MTRFR, MTX1, MVD, MVK, MVP, MX1, MX2, MXD4, MXI1, MYB, MYCBP, MYD88, MYH9, MYL6B, MYLIP, MYO18A, MYO1E, MYO1G, MYO5C, MYOM2, MZF1, N4BP1, N4BP2L2, NAA16, NAA80, NABP2, NAGA, NATD1, NAV2, NBPF9, NCAPD2, NCAPH, NCEH1, NCF2, NCF4, NCK1, NCKAP1L, NCLN, NCOA1, NCOA4, NCOR1, NCR3, NDFIP2, NEDD1, NEK3, NEK6, NEK9, NEMF, NF2, NFE2L2, NFIA, NFKBIA, NGDN, NGRN, NHLRC4, NIBAN2, NICOL1, NIN, NIPAL4, NIPBL, NIPSNAP1, NIPSNAP3A, NIT2, NKD1, NKRF, NKTR, NLN, NLRC3, NMB, NOG, NOL6, NOL7, NOP58, NOS3, NOTCH2, NOTCH2NLC, NPAT, NPC1, NPC2, NPDC1, NPHP3, NPLOC4, NQO1, NR1D1, NR2F6, NR3C1, NR3C2, NR4A2, NRIP1, NRM, NSDHL, NSF, NSG1, NT5C2, NT5C3A, NTHL1, NTMT1, NUCB1, NUDC, NUDT11, NUDT14, NUDT16, NUDT5, NUDT6, NUDT8, NXT1, OAS1, OASL, OBI1, OCIAD2, ODF2L, ODR4, OGDH, OGG1, OGN, OMA1, OPN3, ORMDL3, OSBPL3, OSER1, OSM, OTUD1, OTUD3, OTUD7A, OTULIN, OTULINL, OXNAD1, OXSM, P2RY10, P4HA1, PAICS, PAK1, PALM2AKAP2, PANK1, PANX1, PAPOLG, PAPSS1, PARP10, PARP12, PARP3, PARVG, PAXBP1, PBX4, PCCA, PCLAF, PCNP, PCNX1, PCNX2, PCTP, PCYT1A, PCYT2, PDCD6, PDE4B, PDE4D, PDE4DIP, PDE6G, PDGFA, PDGFB, PDHB, PDK2, PDLIM2, PDZD11, PEAK1, PECR, PELI1, PEPD, PER1, PER2, PERP, PEX10, PEX11A, PEX39, PFDN2, PFKFB3, PFKM, PFKP, PGAP6, PGD, PGRMC1, PGRMC2, PHC3, PHETA1, PHETA2, PHF10, PHF12, PHF19, PHF20, PHF3, PHGDH, PHPT1, PI16, PIAS1, PIBF1, PIEZO1, PIGF, PIGL, PIGV, PIGW, PIK3AP1, PIK3CD, PIK3IP1, PIK3R1, PIK3R5, PIM1, PIP4K2B, PIP4K2C, PIR, PITHD1, PITRM1, PKM, PKN2, PLAAT3, PLAAT4, PLAC8, PLAGL2, PLAU, PLCL1, PLD6, PLEKHA8, PLEKHF2, PLEKHO1, PLOD1, PLOD3, PLPP1, PLPP5, PLS3, PLXDC1, PLXNB2, PMAIP1, PMEPA1, PMVK, PNISR, PNN, PNP, PNPLA4, PNPLA6, PNPLA7, PNPO, PNRC2, POFUT1, POGLUT2, POLDIP2, POLH, POLR2B, POMT1, PON2, PPFIA1, PPIF, PPIG, PPIL4, PPM1F, PPM1K, PPM1M, PPP1CA, PPP1R12B, PPP1R2, PPP1R3E, PPP1R3F, PPP2R1A, PPP2R2B, PPP2R5B, PPP2R5D, PPP4R1, PPP4R3A, PRCP, PRDM2, PRDX1, PRDX3, PRDX5, PRF1, PRIM1, PRKAR1B, PRKD3, PRKRIP1, PRMT9, PROB1, PRP4K, PRPF39, PRPSAP1, PRRC2C, PRXL2A, PRXL2B, PSAT1, PSD4, PSKH1, PSMB2, PSMB9, PSMD2, PSME3, PSPH, PTBP2, PTDSS1, PTGDR2, PTGES3, PTGIR, PTK2, PTMA, PTPA, PTPN11, PTPN13, PTPRO, PTTG1IP, PUDP, PXYLP1, PYCARD, PYCR1, PYDC5, PYHIN1, QARS1, QNG1, QSOX1, R3HDM2, RAB11FIP1, RAB11FIP2, RAB1B, RAB20, RAB23, RAB30, RAB31, RAB33A, RAB33B, RAB37, RAB3D, RAB9A, RAB9B, RABGAP1L, RABGGTB, RACGAP1, RAD51B, RAD52, RAI2, RALB, RAP2A, RAPGEF6, RAPH1, RASA2, RASA3, RASGEF1B, RASGRF2, RASGRP1, RASGRP3, RASSF2, RBBP5, RBBP6, RBM25, RBM26, RBM27, RBM34, RBM39, RBM4, RBM5, RBMS3, RBMX2, RBMXL1, RCN1, RCSD1, RDH10, RDX, REEP5, REL, RELCH, RELL1, RELL2, RENBP, RETREG1, RETSAT, RFC1, RFLNB, RFX3, RGP1, RGS10, RGS19, RHBDD2, RHEBL1, RHOH, RHOU, RHOXF1, RIF1, RIGI, RIMKLB, RIOX2, RIPK2, RIPOR1, RITA1, RLF, RNASEL, RNF103, RNF111, RNF113A, RNF135, RNF138, RNF144A, RNF175, RNF38, RNH1, RNMT, RNPC3, ROPN1L, RORA, RORC, RPA3, RPL18A, RPL21, RPL34, RPL36AL, RPL7, RPP25, RPP38, RPS20, RPS27, RPS29, RPS6KA1, RPUSD2, RRM2, RSAD2, RSBN1, RSBN1L, RSF1, RSRC2, RSRP1, RSU1, RTP4, RUNX3, RUVBL1, RYK, S100A11, S100A4, S100Z, SACK1G, SACS, SAE1, SAMD8, SAMD9, SAMHD1, SAMM50, SAMSN1, SAMTOR, SANBR, SAP30BP, SARAF, SASH3, SASS6, SAV1, SBDS, SCAF11, SCAPER, SCCPDH, SCD, SCML1, SCML4, SCPEP1, SCRN2, SDCBP, SEC14L1, SEC16A, SEC24C, SEC61A1, SEC61A2, SECISBP2, SECISBP2L, SEH1L, SELENOK, SELENOM, SELPLG, SENP7, SEPTIN1, SEPTIN10, SERINC1, SERINC2, SERPINB9, SERTAD2, SESN1, SESN2, SETD2, SETDB2, SFMBT2, SGK3, SGTB, SH2B3, SH3BP2, SH3BP5, SH3RF3, SHCBP1, SHISA2, SHLD2, SHLD3, SHMT1, SHPRH, SIAE, SIDT1, SIGMAR1, SIRAL2, SIRT1, SIRT2, SKIL, SLBP, SLC12A7, SLC15A4, SLC16A1, SLC16A14, SLC1A4, SLC1A5, SLC23A2, SLC25A15, SLC25A20, SLC25A23, SLC25A24, SLC25A3, SLC25A39, SLC25A43, SLC25A44, SLC25A46, SLC25A5, SLC25A53, SLC26A6, SLC27A4, SLC2A3, SLC33A2, SLC35A4, SLC35B2, SLC35B4, SLC35C1, SLC35G1, SLC36A1, SLC38A10, SLC38A12, SLC38A5, SLC38A7, SLC38A9, SLC39A10, SLC39A14, SLC39A4, SLC3A2, SLC40A1, SLC43A3, SLC46A3, SLC4A11, SLC5A5, SLC5A6, SLC66A1, SLC66A3, SLC68A1, SLC6A6, SLC7A1, SLC7A6OS, SLC8A1, SLC9A9, SLC9B2, SLF1, SLFN11, SMAGP, SMAP2, SMC3, SMC5, SMCHD1, SMCO4, SMIM15, SMIM26, SMOX, SMUG1, SMURF2, SMYD2, SNAPC2, SNED1, SNRNP27, SNRPA1, SNX10, SNX18, SNX29, SNX8, SNX9, SOCS2, SORD, SOS1, SP100, SP140, SP140L, SPATA20, SPATA6L, SPEF2, SPICE1, SPIN3, SPINT2, SPIRE2, SPN, SPON1, SPON2, SPRING1, SPRY1, SPTLC2, SPX, SQLE, SRD5A1, SREBF2, SREK1, SRGN, SRPK1, SRR, SRRM1, SRSF11, SRSF4, SRSF7, SSTR3, SSX2IP, ST3GAL5, ST6GALNAC3, ST8SIA4, STAG2, STAM, STAP2, STARD4, STAT5B, STIM1, STIM2, STING1, STK10, STK16, STK17A, STMN1, STN1, STOML2, STON1, STRADB, STRIP2, STS, STT3A, STX3, STXBP1, SUCLA2, SULT1B1, SUPT20H, SUZ12, SV2A, SVIP, SYF2, SYNJ2, SYS1, SYT4, SYTL3, SZRD1, TAB1, TADA3, TAF1A, TAF1B, TAF1D, TAF3, TAF4, TAF7, TAFA1, TAFA2, TALDO1, TBC1D22B, TBC1D8B, TBCB, TBL1X, TBPL1, TBX19, TBXA2R, TC2N, TCAF2, TCAIM, TCF7L2, TCP11L1, TCTN1, TECR, TENT4B, TENT5A, TERF2, TEX264, TFDP1, TFRC, TGFBR2, TGIF1, THAP3, THAP5, THAP6, THBS1, THEMIS2, THOC1, THOC6, TIFA, TIGD1, TIGD7, TIGIT, TIMD4, TIMP1, TINF2, TIPE2, TK1, TKT, TLK2, TLR5, TM2D3, TM7SF2, TM9SF2, TMA7, TMC8, TMCC3, TMED3, TMEM140, TMEM14A, TMEM14C, TMEM164, TMEM169, TMEM170A, TMEM220, TMEM254, TMEM276, TMEM38A, TMEM38B, TMEM39B, TMEM53, TMEM63B, TMEM64, TMEM71, TMEM97, TMF1, TMT1A, TNF, TNFAIP3, TNFRSF10B, TNFRSF11A, TNFRSF13C, TNFRSF1B, TNFRSF4, TNFRSF8, TNFSF12, TNFSF4, TNIK, TOMM40L, TOP2A, TOP2B, TOPORS, TOR3A, TP53, TP53I11, TPCN2, TPM4, TPP2, TPRG1, TPRG1L, TPST1, TPX2, TRABD2A, TRAF6, TRAF7, TRAK2, TRAM2, TRANK1, TRAPPC1, TRAPPC2, TRAPPC2B, TRAPPC6A, TRAT1, TRDMT1, TREML2, TRIB1, TRIB2, TRIB3, TRIM22, TRIM23, TRIM35, TRIM46, TRIM47, TRIM52, TRIP11, TRIP6, TRMT10A, TRMT10B, TRMT10C, TRMU, TRPC4AP, TRPV2, TSC22D1, TSC22D3, TSG101, TSHR, TSLIG3B, TSPAN17, TSPAN18, TSPAN32, TSPO, TSPYL1, TSPYL2, TSPYL5, TSR2, TST, TTC13, TTC19, TTC21B, TTC31, TTC33, TTC39B, TTL, TTLL12, TTYH3, TUBA1C, TUBB4A, TUBD1, TUBE1, TUBG1, TULP3, TUT4, TWF2, TWSG1, TXLNA, TXN, TXNL4B, TXNRD1, TZMP1, UBA1, UBA7, UBAC2, UBAP2L, UBASH3B, UBE2B, UBE2F, UBE2H, UBE2Z, UBL4A, UBL7, UCK2, UCP2, UEVLD, UFSP2, UHRF2, ULK3, ULK4, UMAD1, UNC45A, UPF1, UPF2, UPF3B, UROD, UROS, USB1, USP15, USP18, USP25, USP3, USP46, USP5, USP53, USPL1, UTP23, VAMP2, VAMP3, VANGL1, VAPA, VARS1, VAV1, VAV3, VCL, VCP, VCPKMT, VDAC1, VKORC1L1, VPS25, VPS33A, VPS35L, VPS41, VPS54, VSIG10, VWA5A, WARS1, WASHC5, WBP11, WDPCP, WDR11, WDR13, WDR27, WDR33, WDR41, WDR77, WDR81, WDR89, WHAMM, WIPI1, WTAP, WWP1, WWTR1, XKRX, XPA, XPNPEP1, XPO5, XPR1, XRN2, YAE1, YARS1, YIF1B, YME1L1, YPEL2, YPEL4, YTHDC1, YWHAG, ZAP70, ZBED11, ZBED8L, ZBP1, ZBTB10, ZBTB20, ZBTB21, ZBTB49, ZBTB7B, ZC3H12D, ZC3H18, ZC3H6, ZC3H7A, ZC3H8, ZC3HAV1, ZCCHC18, ZCCHC7, ZCCHC8, ZDHHC16, ZDHHC21, ZEB1, ZFAND2A, ZFP36L1, ZFP82, ZFYVE21, ZG16B, ZHX2, ZMAT1, ZMAT3, ZMIZ1, ZMYM1, ZMYM2, ZMYM5, ZNF107, ZNF136, ZNF138, ZNF14, ZNF160, ZNF184, ZNF211, ZNF222, ZNF224, ZNF226, ZNF227, ZNF23, ZNF230, ZNF24, ZNF25, ZNF253, ZNF26, ZNF267, ZNF273, ZNF280C, ZNF292, ZNF320, ZNF331, ZNF333, ZNF345, ZNF350, ZNF354B, ZNF365, ZNF383, ZNF394, ZNF395, ZNF415, ZNF420, ZNF430, ZNF431, ZNF433, ZNF44, ZNF441, ZNF442, ZNF461, ZNF483, ZNF493, ZNF506, ZNF519, ZNF525, ZNF527, ZNF529, ZNF532, ZNF550, ZNF551, ZNF558, ZNF563, ZNF564, ZNF566, ZNF568, ZNF571, ZNF585A, ZNF586, ZNF597, ZNF599, ZNF615, ZNF626, ZNF627, ZNF638, ZNF639, ZNF644, ZNF654, ZNF675, ZNF681, ZNF70, ZNF701, ZNF721, ZNF737, ZNF75A, ZNF766, ZNF773, ZNF814, ZNF829, ZNF830, ZNF831, ZNF84, ZNF845, ZNF875, ZNHIT3, ZRANB2, ZSCAN12, ZSCAN16, ZSCAN18, ZXDB
